Paper: PMC13718105
Gene lists read by software from the paper's tables and supplementary files (Rummagene). Names were converted to human gene symbols, whatever the organism studied; row order is not kept.

Column: 12958_2026_1599_MOESM3_ESM.xlsx-Additional_file_3A-Unnamed_1
Genes (42): SERPINE2, OGN, SERPINE1, GOT1, ADAMTS13, AXL, PLG, IGK, CILP, PTX3, ZNF518A, NPTX2, PRSS3, TNRC6A, TGFBR3, TNXB, IGF2, ITIH2, LAMP2, KRT5, ITLN1, HSP90AB1, H6PD, SPOCK2, LCAT, ATXN1, LGALS3BP, TTN, P4HB, SERPINF2, LYZ, SOD3, LAMB2, PRSS1, KLK11, HS3ST1, WDHD1, CLU, ACAN, PROC, KNG1, NID1

Column: 12958_2026_1599_MOESM3_ESM.xlsx-Additional_file_3B-Gene_name
Genes (453): SERPIND1, FETUB, LDHA, COL1A2, CFHR3, C8B, CFH, ATXN1, TGFBI, IL1RAP, KIT, C1S, GNPTG, BTD, CPN2, LTBP4, MAN1A1, DMRT2, CCBE1, FCN3, B2M, FBLN1, NRP1, CDH5, FBN1, ALDOB, ACTB, C18orf63, C9, COLEC10, KRT10, CFHR4, GALE, F12, HSPB1, P4HB, COL1A1, LCAT, ABI3BP, VCAN, ACTC1, SERPINA7, NCAM1, SPINK5, SCUBE1, PPP4R3B, IGFBP7, CPQ, TF, SPARCL1, LSAMP, C7, DCD, CST3, LPL, HS3ST1, CD44, SPP2, KRT6A, KRT73, FABP5, ENPP2, TNRC6A, SBSN, C1R, AMY1B, PSAP, FGB, PEBP1, ARF3, CDH6, SPON1, AGT, H2BC17, HS6ST1, KLK11, TIMP1, GLIPR2, PKM, SPOCK2, CD163, ADAMTS13, THBS1, PON3, CFL1, COLEC11, SPRR3, F2, CTSZ, HSPA1A, LYZ, S100A13, VGF, SERPINC1, PZP, RARRES2, HRG, C8A, LUM, H1-2, COL6A3, SAA1, PIGR, F13B, IGFBP5, FGA, FCGR3A, ZNF18, APP, SAA2, AFM, ATRN, ENO1, GGH, OAF, MGP, F7, FN1, HBA1, CETP, RNASE4, TPI1, C4A, PCOLCE, TIMP2, APOL1, EBI3, COL28A1, AGK, ITIH3, CNTN1, IGFBP3, MST1, SRPX2, FAH, EGLN3, HTRA3, PRG2, CRTAC1, PEPD, CFP, PEBP4, GPLD1, LAMP2, CTSB, C4BPB, MMP2, PCSK9, CD14, C4B, IGFALS, NELL2, EEF2, MCAM, EEF1A1, SULF2, PRG4, HLA-A, CNNM4, AOC3, VCAM1, AXL, ICAM1, BCHE, IGF2, PF4, ADIPOQ, ACAN, MASP1, COL18A1, SELL, SERPINA3, MACF1, ACP3, CFD, ANXA2, OPTN, PFN1, SRGN, HABP2, DCN, COL4A1, CHL1, CFB, ADAMTSL4, OIT3, HSPA6, FUCA1, SELENOP, DEFA1, PTGDS, C5, PCYOX1, INHA, SFRP1, APOM, HSP90B1, APOA1, MINPP1, PRDX2, COL6A1, FUCA2, APOC1, IGF1, STC1, TTR, OGN, SOD3, MT2A, H2AC4, MAN2A1, VWF, H4C1, PROC, SRPX, C1QB, FST, GSN, ORM1, IDH1, PLOD1, C6, RPL11, BMP3, IGF2R, LAMB2, KLKB1, CR2, LRG1, SPRR1A, C8G, SHBG, TNXB, ALB, APCS, LYVE1, APOH, CPN1, KNG1, FGG, PI16, F11, APOA2, CFI, TUBA1B, GPC1, PLXDC2, EFEMP1, UMOD, HYOU1, SPARC, CD5L, VCL, ALDOA, COMP, CFHR5, IGFBP4, C3, GC, PROCR, TGFBR3, AZGP1, HSPA8, CPB2, ENG, DSG2, A2M, APOC3, YWHAZ, CHGB, VTN, LTF, F5, PRSS3, PROZ, AHSG, TMSB4X, MDK, VASN, C1orf56, CNDP1, C1QA, LMAN2, SERPINA6, CDH1, CFHR2, COL3A1, ITLN1, APOD, COL15A1, F9, INHBA, C4BPA, ORM2, FGFR4, GP1BA, FGL1, QSOX1, MMRN2, SERPINA4, KHSRP, NID1, APOA4, GOT1, TXN, INHBC, PRSS1, NAV1, HRNR, CDH13, MMP10, F10, APOC2, LCP1, CRP, FCN2, PAM, APOE, SERPING1, HPR, PVR, ALCAM, KRT5, TSKU, KLHL5, CRNN, AREG, CD93, UBB, TTN, CRISP3, EFEMP2, ZNF518A, LDHB, KRT13, APOB, SAA4, ANG, CRISPLD2, ICOSLG, SERPINE1, HSP90AB1, APMAP, CTBS, MASP2, LGALS3BP, NBL1, SERPINF1, LBP, SPRR2A, HTRA1, HSPG2, SLPI, SDC4, DBH, ECM1, ADH1B, C2, C1QC, SERPINA11, RBP1, CD59, HPX, ITIH1, S100A9, F13A1, KRT2, CTSD, FAM3C, APOF, LGALS1, PGLYRP2, HEG1, AMBP, NPTX2, ICAM2, MATN2, CLSTN1, IGFBP6, SERPINA10, BASP1, TNFAIP6, HGFAC, XYLT1, MBL2, OLFML2B, PTX3, GPX3, CD99, PLG, DMKN, LPA, KRT1, PRSS23, PRAP1, PARP2, CP, PDIA5, CILP, IGFBP2, WDHD1, ITIH4, SERPINA1, RNASE1, JCHAIN, RDX, MIF, HBB, COL4A2, CFHR1, H6PD, GSTA1, IGFBP1, MFAP5, GAPDH, MRPL55, PROS1, KRT6C, PLTP, KRT9, PON1, HP, CLU, HSPA5, ICAM3, RBP4, VIM, SERPINF2, C1RL, DDX55, THBS4, PGA4, PPBP, LAMC1, LAMA1, CALR, CLEC3B, COL5A2, FREM2, PGK1, FSCN1, APOC4, SERPINE2, CAMP, NAGLU, S100A11, PPIA, FBLN5, VNN1, VASP, A1BG, ITIH2, PPIB

Column: 12958_2026_1599_MOESM4_ESM.xlsx-Additional_file_4B-Gene_name; 12958_2026_1599_MOESM4_ESM.xlsx-Additional_file_4D-Unnamed_1
Genes (18): OGN, PRSS1, PLG, P4HB, ACAN, SERPINE2, LAMB2, PROC, NID1, IGF2, SERPINF2, CLU, PRSS3, LCAT, LAMP2, HSP90AB1, SERPINE1, KNG1
